Paper: PMC7920376
Gene lists read by software from the paper's tables and supplementary files (Rummagene). Names were converted to human gene symbols, whatever the organism studied; row order is not kept.

Column: pone.0246955.s004.xlsx-all_diff_prot_sig-Unnamed_2
Caption: Fig 2C–2E and **S1 Table**  The list of the differentially expression proteins between different time points at 4°C storage.(XLSX)  Click here for additional data file
Genes (88): MUSTN1, GSTM1, CNN1, FABP5, CALU, FABP3, LDHA, ALB, CA3, ALDH9A1, MT-ATP6, MGST2, SYNPO2L, GPX1, PKM, PRDX6, PRDX1, GOT1, TALDO1, NME2, SCN2A, ACYP1, SERPINA1, SERPING1, ALDOC, HARS1, AAMDC, ALDH1A1, KRT18, GSTM3, SYNPO2, EDF1, TRDN, ENO2, TPM1, TF, PARK7, HSPBP1, RIDA, GSPT1, LDHB, UCHL1, PRKAG3, SERPINB6, BCAP29, AHCY, CPT1B, NMD3, DBT, PDHA2, ESD, FKBP3, CAST, KRT28, UBE2H, MANF, DBI, GCN1, PRPF19, ZNF706, CSRP3, HBB, FBP2, ANP32B, BSG, CDK12, PNP, SLC16A1, DYSF, ARPP19, SMPX, VPS37A, TKFC, MDH1, ME1, IGL, TMED9, PGAM2, ASB2, PSMA3, GANC, KRT1, ALDOA, PEBP1, DNAJA1, PPP1R1A, CYCS, PGM1
